Paper: PMC5848586
Gene lists read by software from the paper's tables and supplementary files (Rummagene). Names were converted to human gene symbols, whatever the organism studied; row order is not kept.

Column: 12967_2018_Article_1429.nxml--mRNA
Caption: (P < 0.05) with a correlation range between − 0.62 and − 0.89 (Table **3**)  Significant negative correlation between the identified miRNA and mRNA by microarray (un-paired two-tailed t test < 0.5/> 1.5-fold difference, P < 0.05)LIMK2DYSFGBP2MMP9POT1
Genes (5): MMP9 GBP2 LIMK2 POT1 DYSF

Column: 12967_2018_1429_MOESM3_ESM.docx-1-Transcript_Name
Caption: aortic root replacement because of aortic dissection or an aortic aneurysm (aortic root > 5**3**)  Additional file 3: Table S1. Clinical characteristics of patients. Table S2. Significantly expressed transcripts s in the blood of patients with MFS (n = 7) compared HVs controls (n = 7) as determined by microarray (P-value <0.05). Table S3. Significantly expressed protein coding genes in the blood of patients with MFS (n = 7) compared HVs controls (n = 7) as determined by microarray (P-value <0.05). Table S4. Over-representation analysis of target genes list
Genes (304): ACSL1 GRN INSL3 CTSZ ZFP36L1 SLC45A4 EXTL3 RUFY1 HBB RNF213 ITPRIP PLEKHO2 CYP1B1 GLT1D1 RNF24 EIF2AK2 CMA1 NAALADL2 MBD6 DENND3 FCER1A NARF RERE SLC15A3 TRAFD1 SORT1 FSTL1 FLOT1 ICAM1 ALDH2 PSTPIP1 ACTN1 MYLK YY1AP1 SLC19A1 IL2RG HBD FOXH1 NOTCH2 SLC8A1 DNAJC5 FTH1 PTPRC SPARC HIF3A DHRS13 CSF1R EHD1 ZNF641 PRR12 MVP ZNF333 ARHGDIB SPI1 ATF6 CCDC88B SEC24C OSM CYFIP1 PLIN3 LAMA5 PNKP CS PXN BAG1 TBL1Y ITGB5 CTNNA1 WDR81 NT5C3A CTTN TLR5 IFIT2 AATF IL6R CRAT SLC43A2 TMEM88 SASH3 ETV6 OSCAR CARS2 TPM4 RFX1 NKX1-2 HOMER3 TNFRSF1A PKM CCDC71L PGM1 CR1L CTSB NIBAN1 ADAM8 WDFY4 RNF19B CAMK1D ATP1A1 PRDM1 ZNF106 HBA2 FBXO42 APOL2 MYH9 HBZ IFITM2 NFE2 ATP6V0D1 IQGAP1 RBPJ EMILIN2 GUK1 PADI2 ALOX5 IRF9 LIMK2 APOL1 GBP2 PPP1R14B HSPA1A NRGN MXD1 LYN MYOM2 REC8 LIMK1 MYO9B XRCC3 SORL1 LILRB3 CD300E INA TLR4 APBB1IP BRD3 DYSF INAFM1 NTNG2 ELAPOR1 ABCD1 HK1 TNFSF10 CCR1 TFE3 PRR5 CSNK1G2 CSF3R SPATA13 KPNB1 PSMD2 LRRN2 SIPA1L1 TRIM56 VASP PARP9 PAQR6 ACOX1 RNF222 NPLOC4 SELL KAT6A CRYAA SLC66A1 MARCHF2 N4BP1 DOCK8 LTA4H NEBL MX1 SBNO2 TRIM25 CBS AFF1 SLC16A3 RALBP1 UCP3 STAT1 PF4 NBEAL2 SEC31A ACTB PHC2 DISC1 TMEM175 MMP9 HELZ2 WWC3 VSIR LOC400499 CD14 SBNO1 JAK3 MIMS2 GIMAP8 SERPINA1 TMEM40 REEP4 ACSS2 GK IRF7 SLC25A44 KIAA0513 TLN1 NRG1 STAT2 CIMAP1B ASAP1 F8A1 POT1 TCIRG1 ITGAM NLRP3 APOBR CASP10 SLC2A14 SOCS3 CLDN5 ITGB3 ACTN4 MEFV CLU CASP1 SND1 APP LRG1 AQP1 SEPTIN14 NAIP CRISPLD2 HSPA6 NUB1 UBN1 S100A8 PARP14 DUX4 MOB3A SEC14L1 NCOR2 TNRC18 PLIN5 GNL3L MX2 ZAN IL17RA SKIC2 TBL1X ACADVL NT5M SIRPB1 ME3 PMPCA JAML UBA1 LIAT1 PRMT2IP NFKB1 DYNC1H1 MFN2 LCE1D NEXN THRAP3 HSCB TFF1 WASF3 PSAP HLA-DRB1 EIF3B THBS1 ARRB2 PRKCD XPO6 TALDO1 FHOD1 ADAR GPSM3 DOK3 KCNQ3 DAPK3 FES SRC PDGFA MBOAT7 ARHGEF15 PLCB2 IL1RN FLOT2 RALB SECTM1 CD163 LCP1 CXCL5 GIT2 RPS2 RGS3 FRAT2 TRANK1 BBX CPAMD8 YBX1 FKBP1B SMARCD3 CSNK1D GNAZ NIBAN2

Column: 12967_2018_1429_MOESM3_ESM.docx-2-Gene_Name
Genes (295): SOCS3 FSTL1 BAG1 SASH3 KCNQ3 ARRB2 MARCHF2 NT5M CIMAP1B DNAJC5 SLC16A3 ZNF641 NIBAN1 CPAMD8 SEC14L1 WDFY4 PGM1 TALDO1 GNAZ ZAN PSTPIP1 ELAPOR1 NFKB1 DAPK3 ETV6 PRMT2IP SEC24C PTPRC RBPJ MFN2 SORT1 RFX1 DHRS13 MBOAT7 RGS3 SLC25A44 CCDC88B CASP1 SIPA1L1 NRGN WDR81 DOK3 INA SMARCD3 ALOX5 LILRB3 ACTN4 TNFSF10 TPM4 S100A8 TFE3 REEP4 CLU JAK3 TBL1Y ADAR SEPTIN14 APOBR ITPRIP NIBAN2 HSCB TMEM40 FBXO42 NEXN FCER1A PXN EMILIN2 TMEM88 LCE1D CTTN HK1 PPP1R14B TLN1 SIRPB1 ACSS2 SERPINA1 IRF9 PLIN3 ZNF106 CTNNA1 CXCL5 FLOT1 LIMK1 RNF213 CARS2 FTH1 ACOX1 NT5C3A RERE ATP6V0D1 CRAT SEC31A CCDC71L NTNG2 PRDM1 RPS2 PHC2 HSPA6 ZNF333 VASP APOL2 CD14 CBS SECTM1 TNRC18 GIMAP8 NAIP KIAA0513 FHOD1 SLC66A1 HBD PSMD2 FLOT2 GIT2 NCOR2 NFE2 ACTN1 PARP14 LIAT1 TNFRSF1A ACSL1 PMPCA GUK1 KAT6A INAFM1 KPNB1 FRAT2 RALB IQGAP1 APBB1IP IL2RG ARHGEF15 ATF6 GNL3L CYP1B1 CD300E F8A1 DUX4 SPATA13 NARF APOL1 CAMK1D PKM JAML CCR1 RALBP1 NBEAL2 MYH9 CTSB SPARC FKBP1B PDGFA TMEM175 SLC45A4 UBA1 SLC19A1 FOXH1 OSCAR SRC SBNO2 WWC3 GLT1D1 SLC43A2 PRKCD PAQR6 SND1 IL6R ABCD1 AATF DYSF TLR4 EHD1 MYO9B BRD3 SPI1 IFITM2 NAALADL2 SBNO1 SLC15A3 CASP10 MYOM2 GRN WASF3 CSF1R NEBL RNF222 AFF1 HBZ CLDN5 RNF24 STAT1 DYNC1H1 CRYAA NUB1 RNF19B MEFV MYLK ITGB3 LYN LCP1 EIF3B HSPA1A PNKP HLA-DRB1 NLRP3 ADAM8 PRR12 XPO6 TFF1 STAT2 CYFIP1 ITGB5 N4BP1 ASAP1 PLCB2 ACTB TRAFD1 HBB IRF7 GBP2 LRRN2 HOMER3 ARHGDIB HELZ2 GPSM3 ITGAM TLR5 IL17RA LIMK2 CSNK1G2 TRIM56 HBA2 UCP3 MMP9 UBN1 ALDH2 ICAM1 SKIC2 SELL CRISPLD2 THRAP3 YY1AP1 YBX1 AQP1 NKX1-2 EXTL3 CTSZ REC8 PLEKHO2 ME3 TBL1X LRG1 IL1RN MBD6 TCIRG1 PF4 INSL3 PRR5 CR1L OSM POT1 NOTCH2 MOB3A TRANK1 MXD1 CMA1 LTA4H MVP SLC8A1 ACADVL DOCK8 NPLOC4 THBS1 PLIN5 CSF3R PADI2 RUFY1 SORL1 FES ZFP36L1 TRIM25 PSAP IFIT2 EIF2AK2 PARP9 MX1 VSIR MX2 CSNK1D APP BBX CD163 ATP1A1 DISC1 CS
